Paper: PMC6675050
Gene lists read by software from the paper's tables and supplementary files (Rummagene). Names were converted to human gene symbols, whatever the organism studied; row order is not kept.

Column: pone.0211661.s004.docx-0-Gene_name
Caption: we have performed targeted sequencing of 13 bona fide candidate gene regions (~2.9 Mb) (**S1 Table**)  Gene-centric association of coding variants using combined multivariate and collapsing (CMC) and SKAT-O (uniform) analyses.(DOCX)  Click here for additional data file
Genes (13): ANGPTL3 MLXIPL ZPR1 DOCK7 APOA5 APOE APOA1 GCKR APOC1 APOC3 LPL TRIB1 BUD13
